Paper: PMC7492423
Gene lists read by software from the paper's tables and supplementary files (Rummagene). Names were converted to human gene symbols, whatever the organism studied; row order is not kept.

Column: v1.xml-Table_3-Gene
Genes (12): ARID1B B2M BTG1 CUX1 FAS LRP1B NFKBIA NOTCH2 TET2 TNFAIP3 TP53 TSHR
